Paper: PMC12059920
Source: Rummagene, which extracts columns of genes from supplementary tables. Genes are given as human symbols even where the study used another organism, and not in the table's order.

Column: ao4c07827_si_001.xlsx-Table_S2-Table_S2_Differentially_expressed_proteins_in_the_glomerulus
Genes (183): ACTR1A, NUCB2, SUCLA2, MDH1, RPSA, NID1, DEFA1, CRYZ, SEC22B, CLTC, ACAA2, HSPA2, ROCK2, NDUFS7, ACTN4, PRKCSH, MAPK3, PXDN, GNAI3, NDUFA10, ACAD9, APOO, CNPY2, PNMA2, HP, RPS23, SLC25A11, DIABLO, UGT1A9, NFKB1, GALK1, MTHFS, ALDH3A2, HIBADH, VAMP5, ASPDH, UQCRB, PTPA, DLAT, GPD1, HINT2, CACNG6, EML2, ACADSB, AKR1A1, DPEP1, CLIC2, CRK, LAMA5, EFHD1, PRDX4, LMNA, MAL2, FHL1, APOA1, ABRACL, CSRP1, CBR4, NDUFB9, ACAT2, COX4I1, NDUFB10, OSTF1, FHL3, ISYNA1, ARL8B, S100A11, HSD17B8, COL6A1, NDUFS2, TUBB6, CCT6A, SORBS1, DYSF, PNPLA6, ARF3, PGM2, DYNC1LI2, COL21A1, SDHA, NDUFS5, DPP4, HSPA1A, ACTR3, DDX17, CNN3, MME, STOML2, ATP1B1, NDUFB1, NPC2, NDUFV2, SORD, RPL36, YWHAH, FAH, PALS1, NNT, JCHAIN, AKR1C1, HSDL2, RALA, RIDA, ATP5F1E, CPNE1, EPHX1, ECI1, RPL38, SAA1, ATP6V0D1, MMP16, PCBD1, ACOT1, CRYL1, MGAT1, SNRPE, PDCD6, RPL30, GSTK1, NDUFV1, UQCRFS1, COL4A3, PRDX5, FABP1, SLC25A13, AHCYL1, SLC44A2, ITGA6, GLS, DBNL, ALAD, RPS20, PPP1CB, AIFM1, PFKL, ETFDH, GPX3, AGMAT, BCKDHA, CANX, RAB6D, AUH, LRPPRC, EZR, NDUFB8, TPM4, ANK2, COX7A2, AFG3L2, RPRD1B, SUCLG2, NLN, MT-ATP6, MET, UQCRC1, ACADS, CD9, PRKAR2B, HSD17B12, CA2, RTCB, COXFA4, ANPEP, BGN, NDUFA12, GOT1, ALDH5A1, PGRMC1, PALLD, PDHA1, ACO1, LAMB2, CALB1, PECAM1, NDUFS3, SRP14, TPD52L2, DDC, RPL15, PPFIBP1, CD47, RPS3A, SFXN1

Column: ao4c07827_si_001.xlsx-Table_S3-Table_S3_Differentially_expressed_proteins_in_the_tubules
Genes (374): HSD17B10, NDUFS7, YWHAG, ITGAV, ARFIP1, SUOX, SLC13A2, CSTA, CISD2, ARID2, CMBL, SRSF10, APEH, PSMA5, NPM3, FLNA, PTMA, ABAT, CLIC2, CNBP, KANK2, ATP5PO, SULF2, PRKAR2B, COL3A1, CNOT12, AMN, BLVRA, CCT3, LETM1, COA4, SKIC8, GART, SEPTIN9, HLA-DRA, COMMD10, RPL10, SBSPON, TNC, APOA4, APEX1, TRIM23, VASP, ATP6V1A, NDUFS8, MATR3, HRG, SEPTIN8, SRSF9, DYSF, ATP5PB, TUBA4A, ORM2, DYNLL1, H2AC11, BLVRB, HBA1, BCAM, SLC16A4, SAFB, ITGB1, PDLIM7, LUM, VAPA, ITGA3, IDNK, FGB, SFXN1, COA3, PLEKHA7, LCP1, GBE1, NID2, TSLIG3B, WASF2, NUCB1, EEF1D, GTF2I, PML, EEF2, NHERF2, ANXA4, COBLL1, GPI, GSTK1, TMPO, PPP1R21, NCLN, TXN, CUBN, FREM2, DTNA, TECR, SCO1, C3, FBN1, DLST, HSP90AA1, SOD3, CD9, RBMX, MYLK, SUMO3, POR, B2M, PKP4, DAB2, CIRBP, HMGA1, SF3B1, FAHD2A, IDH2, MECP2, SLC27A2, PRPF6, PALLD, PTPRA, DCXR, FBLN1, ACTA2, RBM14, TGFBI, COL5A1, NUDT12, LDHB, PCBD1, FGA, SH3BGRL3, AOC1, HSPA1A, CKAP4, TJP1, SORBS2, SPR, KLC1, EEF1A1, TKT, ATP5F1B, CBFB, H1-10, DPP4, CRYZ, UGT2A1, WASL, GNAI1, TNS3, GPX1, EMILIN1, COL15A1, CTNNA2, SHMT2, ENG, MYH14, CD14, CP, ETFB, PSMB6, DDOST, BKGD, ADH1C, SRSF7, RSU1, PDIA5, PSMA4, PTMS, PURB, PDHB, PGAM5, H2BC5, BHMT2, BPNT1, RPL36, FMO5, UGDH, A2M, ITGA1, VARS1, TUBB6, GLO1, GSR, VPS13C, HAGH, CYP27A1, REG1A, TARS2, LMNB1, SPP1, CTSB, TIMM13, PALM3, UBE2I, ITIH5, MRC2, RRAS, MAPT, PRDX1, PODXL, SLC2A5, PLSCR1, HNRNPH1, PCDH11X, ILK, PTPN13, CRIP2, COL4A4, MINDY1, NENF, PHB2, EIF2S3, ZNF207, ACE2, PFKM, CFB, MACROH2A1, MTCH2, AP1G1, PRDX6, SFN, CSK, PPA1, ASS1, THY1, POGLUT3, SLC22A13, AK4, FHL1, ITPRID2, TRMT11, LGALS1, LGALS3BP, CDH2, CRYM, RASIP1, MSI2, TMEM109, CAT, FMO4, NDUFA13, IVD, LSM14A, PBLD, CD81, HMGB2, COL21A1, H4C1, NAP1L1, GLA, AMBP, SNRNP70, PSMC5, MT-CO2, ATP6V0D1, CDH1, FHL2, DDT, HADHB, C4A, OLFML1, ARPC5, GNPDA1, RPS7, PMPCB, S100A4, FUS, ELOC, CANX, ASL, CDC5L, PALM2AKAP2, CALD1, BANF1, SLC25A4, HACD3, IQGAP2, RNF40, TOR1AIP1, EEA1, C4B, AARS1, ACAA2, FKBP2, LDHA, PLD3, PTGES3, LRP8, LOC102724652, AKR1C1, SUGT1, HSD17B4, TUBB, ALDH4A1, CTSG, H2BC17, PGM1, SAT2, DDX19A, EFHD1, DNAJA1, POSTN, TMOD3, TGFB1I1, UBA1, RDH11, PEA15, PAICS, PRELP, YWHAZ, STMN1, FSCN1, FHL3, FABP1, GNG7, THSD4, ACO2, UCHL3, ISYNA1, H1-2, CCAR1, SUSD2, NME2, BGN, PRKAR1A, MTDH, SLC25A11, ZYX, HNRNPM, FBLIM1, NUCLEOLIN, ADH1B, MGAM, HLA-C, ABHD14B, HBG2, GPHRA, MAPK1IP1L, CD74, EHHADH, CHID1, ATP5F1D, ACAT2, GNS, SLC6A19, SUN2, CNOT1, RPS28, FTCD, FBP2, SEC24A, AGPAT3, ATP5F1E, ACADS, HRNR, VKORC1L1, TTR, COXFA4, DCN, MACROH2A2, ATP6V1F, ATIC, SCAMP4, NEDD8, H2AZ1, SUMF2, CREB1, THBS1, LMO7, QPRT, PGPEP1, SDC4, FH, EVA1B, SULT1C2, H2AC21, HDGF

Column: ao4c07827_si_001.xlsx-Table_S4-Table_S4_Differentially_expressed_proteins_in_the_Renal_interstitium
Genes (231): PLD3, SEPTIN7, CALM1, PPP1R12A, PML, HP1BP3, MYO1B, CBFB, LMNA, ENDOD1, COL18A1, HNRNPK, MYLK, DYSF, RNASE2, PGK1, CAST, FBN1, AHCYL1, DMXL1, COL6A1, PTGES3, PARVA, TPM4, RBP1, NDUFS4, HBD, TJP1, GAPDH, PTMA, PRDX2, GLIPR2, PRDX4, TKFC, H2BC5, VPS13C, RPS10, ASRGL1, PXN, AKR1D1, AOC1, HLA-A, RPL13, CSE1L, LAMB2, GALK1, RBP4, PARP1, CNP, ARF4, THY1, SNTB1, ITGA3, PODXL, ATP6V1F, GPHN, ACADM, EFHD2, RPS27A, GGT5, H2BC17, COX6B1, SUCLG2, FABP1, RPL18, RPS4X, SULT1A1, UBE2N, RENBP, CLINT1, SRSF3, SRSF2, PDLIM5, HSPG2, BDH2, IQGAP2, MFGE8, MT1HL1, SDCBP, FRAS1, TPM3, MISP3, AOC3, TARS1, FAH, DDAH1, PDIA3, MYO1C, UGT2B7, SRM, PTGR1, SULT1C2, GLB1, SH3BGRL3, ASPDH, MYL12B, ACE2, NDUFB6, HSPB1, RACK1, COL1A1, NDUFV1, FH, SNRPD3, RPS15A, TOM1, SHFL, TPM2, SORBS3, GLUD1, MSN, MAGOHB, PSMB8, ECHDC1, NES, ILK, CSPG4, LSM2, SLC13A3, PLSCR1, RNASE1, VIM, RPS27L, TPI1, COG3, RPL4, TUBB, TNS3, HNRNPM, PRPF6, CCS, COL6A2, RPL22, MDH2, RPL31, RPS28, CLIC5, CAPN2, ENPEP, MYL6, NT5E, MGAM, TUFM, NIPSNAP2, SRSF1, CSRP1, MAT2A, MINDY1, CD2AP, KCTD12, PAPLN, SFPQ, TUBB2B, SHC1, LRP8, PTER, DGLUCY, SNX5, ANK3, RTN4, COL16A1, CDC42, HNRNPC, CLTC, PDIA6, PABPN1, SLC27A2, UQCRH, NPC2, GDA, SYNPO, HSPA6, SRSF6, COL15A1, SNX12, EFNB1, HSPA2, NPNT, ATP5PO, NUCLEOLIN, FTL, NONO, RPL15, FN1, EPRS1, ADD1, SOD3, CAPS, COL4A4, NIBAN2, HNRNPU, PAH, FAHD2A, WIPF1, RPS8, XPNPEP2, PBLD, GNAI2, HSPE1, CTTN, SPCS2, HNRNPA1, LGMN, COL2A1, B2M, REEP5, EPS8L2, CADM4, COL4A2, RPL8, UGDH, TPR, PRDX1, FREM2, CRYL1, HSPA1A, DYNLL1, ALDH9A1, FERMT2, DMTN, CTNNB1, SLC22A8, GALT, CTSB, ATP5F1A, EEF1A1, ANXA5, APOO, CYFIP1, CAPG, RRBP1
